Gene lists read by software from the paper's tables and supplementary files (Rummagene). Names were converted to human gene symbols, whatever the organism studied; row order is not kept.

Genes (286): ACSL6 ADAM23 ADAMTS16 ADAMTS8 AJM1 ALDH8A1 ANKRD20A1 ANKRD30B ANO3 ANO4 ANOS1 ANPEP APBB1IP APOBR ASPA ASPNAT ASTN1 ATF3 AZGP1 BCAS1 BCHE C1QL1 C3 C6 C7 CABP7 CACNA1E CADM2 CAPN8 CAPN9 CASR CCDC169 CCDC70 CCL22 CCN1 CD1D CD79A CD80 CDH19 CDH6 CDH7 CEACAM1 CFAP74 CFI CHI3L1 CHI3L2 CHP2 CHRNA1 CHST8 CITED4 CLDN19 CLEC3B CNTF COL14A1 COL28A1 COL2A1 COMP CPNE6 CPZ CRLF1 CUZD1 CXXC4 CYP27C1 CYP4A11 DACT1 DCLK3 DEPDC1B DHH DIRAS2 DLGAP1 DNAAF1 DNER DOCK3 DRAXIN DRP2 EGR1 EGR2 ERBB3 FA2H FCER1A FCGR2B FCGR2C FCN1 FCRLA FDCSP FGF13 FGFBP2 FLG2 FOLH1 FOXD3 FOXP3 FST GABRQ GADL1 GALNT14 GALNT17 GALNT3 GALR1 GAS2L3 GATM GCM1 GDF7 GFRA3 GJC3 GJE1 GLDC GLI1 GLIPR1L2 GLT1D1 GPR141 GPR37L1 GPR88 GREM1 GRIK3 GRIN2D GTF2A1L H1-5 H2AC14 H4C11 HACD1 HBB HCN1 HES5 HLA-DQA1 HLA-DRB5 HNF4G HS3ST2 HSD17B3 HSPB7 IGSF1 IGSF11 IGSF3 IL18RAP IL21R IL31RA IL34 ILDR2 ITGAX ITGB8 ITIH3 KANK4 KCNA2 KCNA5 KCNB2 KCNG4 KCNH7 KCNJ10 KCNK12 KCNK5 KCNN2 KEL KIAA0319 KIF19 KIF1A KIRREL2 KLHDC8A KLK6 KRT80 KRTAP19-8 L1CAM LAMC2 LGI1 LGI4 LGSN LHCGR LILRB1 LOC102724971 LRRTM4 MAGEE2 MAL MAPK4 MB MGAT4C MPZ MROH9 MS4A1 NCMAP NDP NGFR NHLH2 NKAIN3 NKAIN4 NME8 NNMT NPIPB15 NRK NUDT8 OCLN OR52N2 OR52N5 OR7C1 OTOP1 P2RY12 PAPOLB PAX3 PDE3B PLCXD3 PLD5 PLEKHS1 PLG PLGLB2 PLP1 PLPPR1 PLXNB3 PMP2 POLR2J3 POU3F1 POU3F2 POU3F3 PRRG4 PTCH2 PTPRR RASEF RASGRF1 REEP1 RGS4 SAA1 SCARA5 SCN1A SEC14L4 SEC14L5 SEPTIN3 SERPINE1 SEZ6L SFRP4 SFRP5 SH3RF2 SH3TC2 SHISA2 SHOX2 SIGLEC9 SIK1 SIM2 SLAMF8 SLC19A3 SLC25A41 SLC2A14 SLC35F1 SLC36A2 SLC38A3 SLC6A14 SLITRK1 SOX10 SOX21 SOX8 SPATA9 SRPX SRPX2 ST8SIA4 STAC STEAP1B STIMATE-MUSTN1 STMN2 STMND1 STXBP6 SV2C SYNDIG1 SYNPR SYT10 SYT6 TAC3 TAS2R40 TFAP2A TMEM125 TMEM132E TMEM171 TMEM200A TMEM72 TP63 TPX2 TRDN TRIM29 TRIM58 TRPM3 TRPV3 TUNAR UFSP1 UGT8 VGLL2 WNT11 XCR1 XKR4 ZNF492 ZNF536 ZNF878 ZNF99
Column: mmc3.xlsx-Table_1_Volcano_plot_showing_th-gene_name

Genes (242): ACSL6 ADAM23 ADAMTS16 ADAMTS8 ALDH8A1 ANKRD20A1 ANKRD30B ANO3 ANO4 ANOS1 APBB1IP ASPA ASPNAT ASTN1 AZGP1 BCAS1 BCHE C1QL1 C3 C6 C7 CABP7 CACNA1E CADM2 CAPN8 CASR CCDC169 CCDC70 CCL22 CCN1 CD79A CD80 CDH19 CDH7 CEACAM1 CFAP74 CFI CHI3L1 CHI3L2 CHP2 CHRNA1 CHST8 CLDN19 CLEC3B CNTF COL14A1 COL28A1 COL2A1 COMP CPNE6 CPZ CRLF1 CUZD1 CXXC4 CYP27C1 CYP4A11 DACT1 DCLK3 DEPDC1B DHH DIRAS2 DLGAP1 DNAAF1 DNER DOCK3 DRAXIN DRP2 EGR1 EGR2 ERBB3 FA2H FCER1A FCGR2C FCN1 FCRLA FGF13 FGFBP2 FLG2 FOLH1 FOXD3 FST GABRQ GADL1 GALNT17 GALR1 GAS2L3 GATM GFRA3 GJC3 GJE1 GLDC GLI1 GLIPR1L2 GLT1D1 GPR141 GPR37L1 GREM1 GRIK3 GRIN2D GTF2A1L H1-5 H4C11 HACD1 HCN1 HLA-DQA1 HLA-DRB5 HNF4G HS3ST2 HSD17B3 HSPB7 IGSF11 IGSF3 IL18RAP IL21R IL31RA IL34 ILDR2 ITGAX ITGB8 ITIH3 KANK4 KCNA2 KCNA5 KCNB2 KCNG4 KCNH7 KCNJ10 KCNK12 KCNK5 KCNN2 KEL KIF19 KIF1A KIRREL2 KLHDC8A KLK6 KRT80 KRTAP19-8 L1CAM LAMC2 LGI1 LGI4 LGSN LHCGR LOC102724971 LRRTM4 MAGEE2 MAPK4 MB MGAT4C MPZ MROH9 MS4A1 NCMAP NDP NGFR NHLH2 NKAIN3 NKAIN4 NME8 NPIPB15 NRK OCLN OR52N5 P2RY12 PAPOLB PAX3 PLCXD3 PLD5 PLEKHS1 PLG PLP1 PLPPR1 PLXNB3 PMP2 POLR2J3 POU3F1 POU3F2 POU3F3 PRRG4 PTCH2 PTPRR RASEF RASGRF1 REEP1 SCARA5 SCN1A SEC14L4 SEC14L5 SEPTIN3 SERPINE1 SEZ6L SFRP5 SH3TC2 SHISA2 SIGLEC9 SLAMF8 SLC19A3 SLC25A41 SLC2A14 SLC35F1 SLC36A2 SLC6A14 SLITRK1 SOX10 SOX21 SOX8 SRPX SRPX2 ST8SIA4 STAC STEAP1B STIMATE-MUSTN1 STMN2 STMND1 STXBP6 SV2C SYNDIG1 SYNPR SYT10 SYT6 TAC3 TFAP2A TMEM125 TMEM132E TMEM200A TMEM72 TP63 TPX2 TRDN TRIM29 TRIM58 TRPM3 TUNAR UGT8 VGLL2 XCR1 XKR4 ZNF492 ZNF536 ZNF878 ZNF99
Column: mmc10.xlsx-Supplementary_material_9-mRNA

Genes (268): ACSL6 ADAM23 ADAMTS16 ADAMTS8 AJM1 ALDH8A1 ANKRD20A1 ANKRD30B ANO3 ANO4 ANOS1 APBB1IP APOBR ASPA ASPNAT ASTN1 ATF3 AZGP1 BCAS1 BCHE C1QL1 C3 C6 C7 CABP7 CACNA1E CADM2 CAPN8 CCDC169 CCDC70 CCL22 CCN1 CD1D CD79A CD80 CDH19 CDH6 CDH7 CEACAM1 CFAP74 CFI CHI3L1 CHI3L2 CHP2 CHRNA1 CHST8 CITED4 CLDN19 CLEC3B CNTF COL14A1 COL28A1 COL2A1 COMP CPNE6 CPZ CRLF1 CUZD1 CXXC4 CYP27C1 CYP4A11 DACT1 DCLK3 DEPDC1B DHH DIRAS2 DNER DOCK3 DRAXIN DRP2 EGR1 EGR2 ERBB3 FA2H FCER1A FCGR2C FCN1 FCRLA FDCSP FGF13 FGFBP2 FLG2 FOLH1 FOXD3 FOXP3 FST GABRQ GADL1 GALNT14 GALNT17 GALNT3 GALR1 GAS2L3 GATM GCM1 GDF7 GFRA3 GJC3 GJE1 GLDC GLI1 GLIPR1L2 GLT1D1 GPR141 GPR37L1 GPR88 GREM1 GRIK3 GRIN2D GTF2A1L H2AC14 H4C11 HACD1 HBB HCN1 HLA-DQA1 HLA-DRB5 HNF4G HS3ST2 HSD17B3 HSPB7 IGSF1 IGSF11 IGSF3 IL18RAP IL21R IL31RA IL34 ILDR2 ITGAX ITGB8 ITIH3 KANK4 KCNA2 KCNA5 KCNG4 KCNH7 KCNJ10 KCNK12 KCNK5 KCNN2 KEL KIAA0319 KIF19 KIF1A KIRREL2 KLHDC8A KLK6 KRT80 KRTAP19-8 L1CAM LAMC2 LGI1 LGI4 LGSN LHCGR LILRB1 LOC102724971 LRRTM4 MAGEE2 MAL MB MGAT4C MPZ MROH9 MS4A1 NCMAP NDP NGFR NHLH2 NKAIN3 NKAIN4 NME8 NNMT NPIPB15 NRK NUDT8 OCLN OR52N2 OR52N5 OR7C1 OTOP1 P2RY12 PAPOLB PAX3 PDE3B PLCXD3 PLEKHS1 PLG PLGLB2 PLP1 PLPPR1 PLXNB3 PMP2 POLR2J3 POU3F1 POU3F2 POU3F3 PRRG4 PTPRR RASEF RASGRF1 REEP1 RGS4 SCARA5 SCN1A SEC14L4 SEC14L5 SEPTIN3 SERPINE1 SEZ6L SFRP4 SFRP5 SH3RF2 SH3TC2 SHISA2 SHOX2 SIGLEC9 SLAMF8 SLC19A3 SLC25A41 SLC2A14 SLC35F1 SLC36A2 SLC38A3 SLC6A14 SLITRK1 SOX10 SOX21 SOX8 SRPX SRPX2 ST8SIA4 STAC STEAP1B STIMATE-MUSTN1 STMN2 STMND1 STXBP6 SV2C SYNDIG1 SYNPR SYT10 SYT6 TAC3 TAS2R40 TFAP2A TMEM125 TMEM132E TMEM72 TP63 TPX2 TRDN TRIM29 TRIM58 TRPM3 TRPV3 TUNAR UFSP1 UGT8 VGLL2 WNT11 XCR1 XKR4 ZNF492 ZNF536 ZNF878 ZNF99
Column: mmc11.xlsx-Supplementary_material_10-mRNA

Paper: PMC12424408
